Source: Rummagene, which extracts columns of genes from supplementary tables. Genes are given as human symbols even where the study used another organism, and not in the table's order.

Genes (6): C2, C3, C4A, C5, C6, C7
Column: elife-75720-supp1.docx-2-Initial_clusters
Caption: were determined together with other proteins, such as antibodies or a fragment of ACE2 (**Supplementary file 1A**)  List of PDBs, clusters and lignads.(A) Cryo-electron microscopy (cryo-EM) structures used in the principal component analysis (PCA). (B) Definition of protomer coarse-grained particles representing rigid domains for PCA. (C) List of clusters for gREST_Down, gREST_Up, and gREST_Down w/o glycan simulations. (D) The receptor binding domain (RBD) interface cryptic pockets predicted by P2Rank. (E) List of the top-ranked molecules from the virtual screening of 2115 FDA approved drugs to RBD interface in I2a, I3a, and I3b intermediate structures. (F) Nilotinib binding energy to I2a, I3a, and I3b intermediates

Paper: PMC8963885
